Paper: PMC7233805
Gene lists read by software from the paper's tables and supplementary files (Rummagene). Names were converted to human gene symbols, whatever the organism studied; row order is not kept.

Column: oncotarget-11-1749.nxml--Gene
Caption: mutations were detected, of which 51% were male and mean age was 58.4 years (**Table 1**)  Correlation between age and gender with respect to KRAS/BRAF/ATM/BRCA/MTOR/PIK3CAKRASBRAFATMBRCA 1BRCA 2MTORPIK3CA
Genes (5): MTOR, ATM, BRAF, PIK3CA, KRAS
